Paper: PMC10762027
Source: Rummagene, which extracts columns of genes from supplementary tables. Genes are given as human symbols even where the study used another organism, and not in the table's order.

Column: 41467_2023_44243_MOESM6_ESM.xlsx-Supplementary_Fig_4-Unnamed_1
Caption: Source Data
Genes (81): ACVR1B AKT1 AKT2 ALK AURKA AURKB AXL BMPR2 BRAF BTK CDK16 CDK2 CDK3 CDK7 CDK9 CHEK1 CHUK COQ8A CSF1R CSNK1D CSNK1G2 DCLK1 DYRK1B EGFR EPHA2 ERBB2 ERBB4 FGFR2 FGFR3 FLT3 GSK3B IGF1R IKBKB INSR KDR KIT MAP2K1 MAP2K2 MAP3K4 MAP3K9 MAPK10 MAPK3 MAPK8 MAPK9 MAPKAPK2 MARK3 MET MKNK1 MKNK2 NTRK1 NUAK2 PAK1 PAK2 PAK4 PDGFRA PDGFRB PDPK1 PIK3C2B PIK3CA PIK3CG PIM1 PIM2 PIM3 PLK1 PLK3 PLK4 PRKCE PTK2 RAF1 RET RIOK2 ROCK2 SRC SRPK3 STK11 STK32C TEK TGFBR1 TSSK1B ULK2 ZAP70
